Paper: PMC3170431
Gene lists read by software from the paper's tables and supplementary files (Rummagene). Names were converted to human gene symbols, whatever the organism studied; row order is not kept.

Column: v1.xml-TABLE_I-Unnamed_0
Genes (26): AHR, FOSB, KLF4, THBD, EGR3, NR4A1, ATF3, PHLDA1, NR4A2, FCAR, CYTIP, EGR2, HCAR3, TNF, RGCC, IL1B, S100A10, NEDD9, TRIB1, EGR1, MCL1, CD83, CD44, LONRF1, KLF10, CCL3
